Gene lists read by software from the paper's tables and supplementary files (Rummagene). Names were converted to human gene symbols, whatever the organism studied; row order is not kept.

Genes (7): BBS9, C2, C3, C6, C7, PLAC8, SUPT20H
Column: IJLH-47-1147-s001.pdf-21-C3

Genes (8): C12orf57, C2, C3, C5, C6, C9, CNOT11, MIEN1
Column: IJLH-47-1147-s001.pdf-26-C81

Paper: PMC12597866
